Source: Rummagene, which extracts columns of genes from supplementary tables. Genes are given as human symbols even where the study used another organism, and not in the table's order.

Genes (248): UBC SLC2A3 GDF15 HAMP TP53 ATG7 PCK2 HIF1A TSC22D3 SLC3A2 RRM2 MAPK1 HSBP1 CRYAB TFRC PEBP1 CARS1 ACO1 MIOX ALOX15B ALOX12 EIF2AK4 MAPK3 MAPK8 NRAS ENPP2 HMGB1 MAP3K5 IFNG ATP5MC3 DRD5 ALOX12B NOX4 HSD17B11 NOS2 ZFP36 CS IDH1 VLDLR EIF2S1 HSF1 NF2 WIPI2 MAP1LC3A EGFR MT3 MYB PTGS2 SAT1 SLC1A4 ACSL3 LAMP2 LURAP1L BECN1 PHKG2 BMAL1 SLC1A5 SP1 CYBB YWHAE TLR4 GPX4 GABARAPL2 CAV1 PLIN2 ULK2 PSAT1 LPIN1 NOX5 RGS4 MTDH MTOR IL6 FDFT1 HAVCR1 TFR2 ATG4D CHMP6 ANGPTL7 RIPK1 G6PD SLC2A12 TXNRD1 CDO1 NOX1 HERPUD1 OTUB1 FBXW7 PLIN4 HILPDA FANCD2 PRDX6 SLC2A6 ANO6 SOCS1 GLS2 SQSTM1 KEAP1 RELA ALOX5 GABARAPL1 XBP1 ATF4 ZEB1 FTH1 GCH1 STEAP3 NCF2 DPP4 STMN1 SELENOS PML NFE2L2 DUSP1 SESN2 BRD4 SCD IL33 GPT2 PIK3CA BAP1 PANX1 SNX4 YY1AP1 LPCAT3 AKR1C3 DUOX2 GSS DNAJB6 ARRDC3 ALOXE3 CA9 SLC40A1 GCLM VDAC2 LONP1 NQO1 ACSL4 CDKN1A MT1G ELAVL1 PROM2 CD44 ATF3 ULK1 HNF4A CAPG NFS1 DRD4 TRIB3 HSPB1 NCOA4 NOX3 MUC1 KRAS ACVR1B CISD2 ATG13 FLT3 EPAS1 DDIT3 JDP2 HBA1 ZNF419 TNFAIP3 ATM ATG16L1 CDKN2A TGFBR1 AKR1C2 JUN EGLN2 SRXN1 CBS WIPI1 ATG5 ACACA RB1 SCP2 SLC7A5 PGD AGPAT3 CISD1 CXCL2 ISCU AIFM2 FH MAPK14 KLHL24 VEGFA ATP6V1G2 MAPK9 ZFP69B GPX2 HRAS ALB BNIP3 SLC2A14 RPL8 GABPB1 IREB2 FADS2 NGB BACH1 PRKAA1 ASNS EMC2 MAFG AURKA CEBPG GCLC HSPA5 SLC7A11 SLC2A1 GOT1 FTL PRDX1 DDIT4 SLC2A8 CHMP5 TMBIM4 TUBE1 TP63 ABCC1 PRKAA2 SQLE SRC SIRT1 OXSR1 ALOX15 AKR1C1 HMOX1 ACSF2 HMGCR SLC38A1 STAT3 CHAC1 HELLS BID TXNIP HIC1 ATG3 NNMT FTMT TF SETD1B TFAP2C DUOX1
Column: Table3.xlsx-All_FRGs-Supplementary_Table_1_All_FRGs
Caption: Click here for additional data file

Genes (107): LMO2 EIF3D DEPTOR MN1 OSBP LRRCC1 EFR3A HSPA13 BAG4 PCM1 ABHD15 MTDH KIF2C HYOU1 HMBOX1 CHEK1 DDX17 CLNS1A HMGXB4 CWF19L2 AGO1 NEU3 CEP85 PHF5A BRCA1 ARRB1 NUDCD1 MIS18A NIPAL2 EIF3I MORC3 MYO18A LRP8 MED13 OTUD6B HP1BP3 EI24 DCK FAM222B DLAT DPY19L4 ARTN ADA2 MRPL45 PKN2 MRPL15 DCAKD KPNA6 ATAD2 ADGRA2 MCM5 LRRC8D LUC7L3 NOCT INTS2 FEN1 ATF4 GANAB KPNA2 ERG CMPK1 HMGN1 LTN1 CDC45 CAT NLK FOXRED2 NOL11 C2CD2 BPTF FAM168A NRIP1 DYRK1A MDK NBN AKAP1 MTMR2 LPO AGPAT5 CITED4 FAM111A GART ACBD3 HPS4 LRFN4 EIF4G3 MCM4 BLTP2 EIF4EBP1 PAQR7 ATL3 BRIP1 KBTBD11 DDX5 SLC71A1 LRRC59 MMRN1 AK2 MTREX CRKL MRE11 CSPP1 APOBEC3C KMT2A CPT1A DSCC1 ANKRD40
Column: Table10.xlsx-sheet_1-Supplementary_Table_8_Upregulated_in_AML_with_increased_CNV
Caption: Click here for additional data file

Genes (193): ATP5MF GPR146 DNAJB6 CAST ABCC3 AGFG1 EIF4A1 GTF2IRD2 ASL GNG11 MRPS24 BACC1 GZMH EPB41L3 HDAC5 CLEC10A ARPC1B GSDMB MNT ITGAE LRCH4 CREB5 CCNJL PCBP4 INPP5K PGAM2 ACY1 FMC1 GTF2IRD2B EPHA1 MRPS33 ACHE ANKHD1 CD68 GET4 NAA38 MLX AP5Z1 NDEL1 ABLIM3 SPACDR PCOLCE MYO1C MAPK7 CYP51A1 CYREN CDRT4 ASGR2 DOCK4 CD14 HBP1 ALOX15B ASGR1 GADD45G ADAP2 AGAP3 MINK1 ABR ATOH8 AIDA FKBP9 CDK5 CPVL CASZ1 ADAP1 KCTD7 LRWD1 ACAP1 ACTA2 GIMAP4 ORMDL3 LAMTOR4 KIF1C EPN2 GLRX IRF1 BUD31 ITGB3 ARAP3 FAXDC2 MGAM MATR3 OVCA2 NCF1 NSUN5 HAVCR2 KRT23 CAMK4 MGAT1 CYSTM1 APBB3 CCDC126 MANSC1 GPX3 MKRN1 FLII EPHB4 PILRB HEXIM2 PHF12 MUSTN1 DOK3 ACTA1 FLCN EIF4EBP3 NAMPT MOSPD3 NPEPPS SOFU1 MAD1L1 BUD23 CDK5R1 KLRC1 PLCD3 ATP5PO ACSL6 PILRA CHLSN GPER1 MCTP1 FMC1-LUC7L2 IFT20 ATP6V0A1 ATG12 MGAM2 CAMKK1 GIMAP1-GIMAP5 NME8 FAM193B LSM12 KCTD11 CYB5R1 HARS1 ARF5 CYFIP2 ATG9B MYBPC3 ENO3 NT5C3B PDK4 DHX58 CCDC71L BRI3 CAMTA2 DNAJC7 GPS2 ADAM19 CYB5D1 AOAH BORCS6 ITK ABHD11 ATPAF2 HDAC3 IPPK DRG2 GIMAP1 GPNMB PHF23 FIS1 ADIPOR1 MARCHF3 ITGA2B GIMAP5 EEPD1 FCHSD1 FLOT2 PAM GABARAP AQP1 GZMB MRPL22 FAM153A ORAI2 EMC6 CARD11 CHRNE ATOX1 ARHGAP26 NDUFA2 LFNG NDUFAF3 PLEKHM1 ANKHD1-EIF4EBP3 DBNL JAZF1 PLIN2 ABCB8 P2RX5 HSPB1 CCM2 PLD2 GPR141
Column: Table11.xlsx-sheet_1-Supplementary_Table_9_Downregulated_with_decreased_CNV
Caption: Click here for additional data file

Paper: PMC9086455
